Paper: PMC7399341
Gene lists read by software from the paper's tables and supplementary files (Rummagene). Names were converted to human gene symbols, whatever the organism studied; row order is not kept.

Column: Data_Sheet_1.docx-1-Gene
Caption: of these samples were calculated by the ESTIMATE algorithm using the “estimate” R package (**Supplementary Table 1**)  Click here for additional data file
Genes (23): AEBP1, CD248, COL15A1, COL16A1, COL18A1, COL1A1, COL3A1, COL5A1, COL8A1, COMP, DIO2, F3, GREM1, IER3, ITGA5, PDGFRB, S100A7, SERPINE2, SPP1, SULF1, TNC, TSC22D3, VCAN

Column: Data_Sheet_1.docx-1-Gene_1
Caption: of these samples were calculated by the ESTIMATE algorithm using the “estimate” R package (**Supplementary Table 1**)  Click here for additional data file
Genes (22): ACTN1, AIF1, C1S, CAVIN3, CCL2, CCN1, CCN2, CDH11, COL1A2, COL6A3, CXCL8, DSG3, FLNA, GAS1, LGALS1, LY96, OLR1, PDPN, SERPINE1, TGFB3, TGFBI, TPM1
